Paper: PMC12686805 (part 5 of 6)
Gene lists read by software from the paper's tables and supplementary files (Rummagene). Names were converted to human gene symbols, whatever the organism studied; row order is not kept.

Column: Table5.xlsx-2-gene_symbol
Genes (864): A4GALT, AAGAB, ABAT, ABCB4, ABHD12, ABHD14A, ABHD14B, ABHD16A, ABHD17C, ABTB2, ACOT8, ACP5, ACSS3, ACTG1, ACTL7A, ACTL7B, ACVR2A, ADAM10, ADAMTS19, ADAMTS2, ADAMTS6, ADAMTS9, ADCY7, ADGRF1, ADGRG3, ADGRL1, ADH5, ADORA1, ADRB1, AFDN, AGA, AGPAT3, AGRN, AHNAK, AHNAK2, AIPL1, AK1, AKAP12, AKNA, AKR1C3, AKR1E2, ALDH1A3, ALDH3A1, ALDH7A1, ALKBH6, ALPL, AMACR, AMDHD2, ANKRD53, ANO1, ANO9, ANXA11, AP1S2, APEX1, APLP2, ARFRP1, ARHGAP31, ARHGAP32, ARHGEF3, ARHGEF5, ARID5A, ARL2, ARMH1, ARRDC3, ARSA, ARSD, ARVCF, ASAP2, ASB9, ASPSCR1, ATP11C, ATP6V1B1, ATP8B2, AZIN1, AZIN2, B4GALNT2, B4GALT2, B4GALT4, B9D1, BACE2, BAIAP3, BATF2, BCAM, BCAS1, BCHE, BCKDHB, BCL7C, BCL9, BDNF, BEX4, BMP6, BMPR1B, BNC2, BST2, BZW2, C1QTNF1, C1RL, C2CD2, C2CD4A, C2CD4B, CACFD1, CACNA2D2, CALR, CANT1, CAP2, CAPN12, CARD19, CARD9, CARMIL2, CARS2, CAV1, CAVIN2, CBARP, CCDC102A, CCDC106, CCDC107, CCDC112, CCDC136, CCDC159, CCDC160, CCDC170, CCDC184, CCDC187, CCDC190, CCDC191, CCDC30, CCDC61, CCDC78, CCDC9B, CCHCR1, CCL25, CCM2, CCN6, CCND1, CCND3, CD151, CD274, CD320, CD34, CD40, CD47, CD63, CDIP1, CDK14, CDK5RAP3, CDK9, CDKN1C, CDKN2B, CDON, CDYL2, CELSR1, CENPX, CFAP410, CHD3, CHI3L1, CHL1, CHMP4A, CHPF, CHPT1, CHRM3, CHRNA10, CHRNE, CHST1, CHST8, CIMAP1B, CIMIP2B, CIRBP, CLDN10, CLDN23, CLDN7, CLDN8, CLEC2L, CLIC6, CLIP2, CLMN, CLU, CMTM7, CNTF, CNTLN, COL5A3, COLGALT1, COQ2, COX20, CREB3L4, CRIP1, CRIP2, CROCC, CRYAB, CRYGS, CSDC2, CSK, CSNK1E, CSPP1, CSRP1, CTBP2, CTSA, CTTNBP2, CTXN1, CUEDC1, CUTA, CYB561, CYB561D1, CYB5D1, CYB5R1, CYP1A1, CYP24A1, DACH1, DAG1, DBN1, DBX2, DDAH1, DDAH2, DDT, DENND6B, DEPP1, DGKG, DHX58, DIS3L2, DKKL1, DLG4, DLGAP4, DLL4, DLX6, DNAJB5, DNAJC15, DNASE2, DNLZ, DOCK1, DOK6, DPCD, DPF3, DPM2, DRC3, DRC4, DRC7, DRC8, DUSP26, DVL1, DYNC1I1, DYNC2LI1, DYNLRB2, DYNLT1, EBPL, EDA, EDN1, EFCAB3, EFCC1, EFHD1, EFNA4, EGFL7, ELMO1, ELMO3, ELOVL4, EMD, EMID1, EML4, EMX2, ENOSF1, ENPP1, ENTPD3, ENTPD8, ENTREP1, EPB41L2, EPB41L4B, EPDR1, EPHA7, EPS8L1, EPSTI1, ERCC1, ESF1, ESM1, ESR1, ESRRB, ETFB, ETV5, EVA1B, EVA1C, EXTL1, EYA2, EZR, FAM111B, FAM124B, FAM167A, FAM171A2, FAM177A1, FAM20A, FAM216A, FAM3B, FAM89A, FBLN2, FBLN7, FBXL2, FBXL8, FBXW7, FBXW9, FERMT2, FGF13, FGF22, FGL2, FIGNL2, FILIP1L, FJX1, FKBP10, FLNA, FOXC1, FOXL2, FOXO1, FRAS1, FRMD1, FRMD3, FSTL1, GADD45B, GALNS, GALNT6, GARNL3, GAS1, GAS2L2, GASK1B, GATAD1, GATB, GBA1, GCHFR, GCNT1, GCNT4, GCSH, GDF11, GLB1L, GLI3, GLIPR1, GLTPD2, GNA14, GNAI2, GNB5, GNG7, GNPTG, GPC1, GPCPD1, GPR12, GPR137, GPR176, GPR37L1, GPR83, GPSM3, GPX4, GPX7, GPX8, GRAMD2B, GRB10, GRN, GSDMD, GSR, GSTA4, GSTP1, GTF2IRD1, GTPBP3, HAGHL, HBQ1, HCK, HCN3, HDAC10, HDAC4, HDAC7, HES4, HEXB, HEXD, HIPK2, HOXA2, HOXA3, HOXA4, HOXB2, HOXB3, HOXB4, HOXB5, HOXB8, HOXC4, HOXC6, HSBP1, HSBP1L1, HSD11B1L, HSD17B1, HSD17B8, HSF4, HSPB2, HSPB6, HSPG2, HYAL1, ID4, IDO2, IDUA, IFNAR1, IFT43, IFTAP, IGF1R, IGFBP1, IGFBP2, INPP1, INSYN2A, IP6K2, IRF9, ISCU, ISG15, ISOC2, ITGB8, ITM2C, JAG1, KAZN, KCNH3, KCNN1, KHK, KIAA0513, KIF5C, KITLG, KLF4, KLHL14, KLHL21, KLHL30, KRT72, KRT82, KRTCAP2, KRTCAP3, L1CAM, LAMB2, LCORL, LDOC1, LEPROT, LGALS1, LGALSL, LGI4, LGMN, LGR6, LHPP, LIMCH1, LIMS2, LMO3, LRMDA, LRRC46, LRRC71, LRRC75A, LTBP3, LUC7L3, LYRM9, MACC1, MACROH2A2, MAFB, MAGED2, MAN2C1, MAP3K8, MAP4, MAPK11, MAPK15, MAPK8, MATCAP1, MB21D2, MCRIP1, MDK, MEA1, MEF2A, MEGF8, MEIS3, MESD, MEST, MEX3A, MGAT3, MINAR1, MMP26, MOV10, MPND, MRAS, MRPL41, MRPS33, MSTO1, MSX1, MT1E, MT2A, MTG1, MTMR3, MTSS1, MUC1, MUC5AC, MX1, MXD4, MYCN, MYDGF, MYL6B, MZF1, MZT2B, NAV1, NAXD, NBN, NCKAP5L, NCS1, NDFIP1, NDRG3, NDRG4, NDUFA3, NEK8, NFIC, NHS, NLGN3, NME3, NOD2, NOS2, NOX4, NPDC1, NPHP4, NPR1, NPR3, NR4A2, NRBP2, NRIP1, NRIP3, NRP1, NSG1, NT5C1A, NT5M, NTHL1, NTN4, NTNG2, NUAK1, NUDT8, NUMBL, OAS1, OCA2, OCIAD2, ODAD4, OGFOD2, OGFOD3, OGFR, P3H4, PACS2, PAFAH1B3, PALM3, PAQR5, PAQR8, PAX2, PAX8, PAXX, PBX1, PBXIP1, PCBP4, PCDH19, PCLO, PCNX4, PCSK1N, PCSK4, PCYT1B, PDE7B, PDE9A, PDIA4, PDLIM3, PEBP4, PELI3, PEPD, PEX5, PGLS, PGR, PHF14, PHPT1, PIGS, PIH1D1, PIMREG, PIP4P1, PITPNM3, PLA2G2C, PLAAT1, PLAT, PLIN3, PLPPR2, PLPPR3, PLSCR4, PLXNA1, PLXNB2, PMAIP1, PML, PNP, PODXL2, POLR2I, PORCN, PPIC, PPM1F, PPM1M, PRDX2, PRDX4, PREX1, PRICKLE1, PRKAB2, PRKCE, PRMT2, PRPF40B, PRR5, PTDSS2, PTGER2, PTH1R, PTMA, PTMS, PTOV1, PTPN18, PTPRJ, PTPRS, PYCR1, PYM1, QTMAN, R3HCC1, R3HDM1, RAB11B, RAB11FIP2, RAB13, RAB39A, RAB5B, RAC1, RAI1, RALB, RAP2A, RAPSN, RARG, RARRES1, RASD1, RASIP1, RASL10A, RASSF3, RBM24, RBP4, REEP6, RELL1, RESF1, RETREG1, RETSAT, RFXANK, RGS11, RGS19, RGS3, RGS4, RGS6, RHBDF1, RHCG, RHOH, RHPN1, RIC3, RIIAD1, RIPK2, RIPOR1, RNASE10, RNASE12, RNASEL, RND3, RNF122, RNF130, RNF149, RNF152, RNF187, RNF24, RNF39, RNF5, RNH1, ROBO2, ROPN1L, RPS27L, RPS5, RTN4, RUSC2, RXFP1, RYR2, SALL3, SAT1, SBSN, SCAND1, SCEL, SCG5, SCPEP1, SCX, SDK1, SELENOH, SEMA4D, SETD6, SFXN3, SH2D3A, SH3BGRL3, SH3BP2, SH3RF2, SHISA4, SHISA5, SHISAL2A, SIAH2, SIGIRR, SLC12A6, SLC18B1, SLC22A5, SLC25A29, SLC25A34, SLC25A43, SLC26A4, SLC29A3, SLC2A12, SLC2A4RG, SLC2A8, SLC30A2, SLC33A2, SLC43A2, SLC46A2, SLC47A2, SLC50A1, SLC5A3, SLC5A6, SLC7A11, SLC8B1, SLCO3A1, SLCO4A1, SLCO5A1, SLIT3, SMAD7, SMARCD3, SMIM3, SMIM7, SMOX, SMS, SNAI1, SNN, SNRPN, SNTA1, SNX6, SOD1, SORCS2, SOX17, SOX4, SPAM1, SPINK5, SPRY1, SPTAN1, SPTB, SRGAP2, SRGAP3, SRPK3, SSBP3, SSC5D, ST6GAL2, STK17B, STK25, STOM, STON1, STUB1, STX18, STX1A, SULF1, SULF2, SUMF1, SUOX, SYNE1, SYNE3, SYNPR, SYT11, SYT13, SYTL3, TACC2, TAF12, TBXAS1, TCAF1, TCEA2, TCEAL4, TCF7L1, TCTN1, TEAD4, TEDC1, TENT5A, TEX264, TGFA, TGFBR3L, THBS3, THSD4, TIMP1, TIMP4, TK2, TKFC, TKT, TLL1, TLR4, TLR5, TMED3, TMEM121, TMEM128, TMEM130, TMEM131L, TMEM132B, TMEM134, TMEM141, TMEM14A, TMEM158, TMEM178B, TMEM18, TMEM185B, TMEM218, TMEM220, TMEM222, TMEM237, TMEM252, TMEM74, TMEM9, TMIE, TMSB10, TMSB4X, TNFRSF1A, TNFRSF25, TNFRSF6B, TNIP2, TOM1, TPGS1, TPM1, TPPP, TPPP3, TPRG1L, TRABD, TRIM46, TSHZ2, TSLIG3C, TSPAN2, TSPAN6, TSTD1, TTC12, TTC28, TUSC3, TWF1, TWSG1, TXNRD3, UBE2L6, UBL4A, UBXN10, UBXN11, UBXN8, UHMK1, ULK3, UNC5D, UPK3B, UPK3BL2, UPP1, UROS, USP49, UXS1, VANGL2, VMO1, VNN1, VPS28, VPS37D, VSIG1, VWA3A, WASF1, WBP1, WDR13, WHRN, WNT11, WNT9A, WSCD1, XXYLT1, ZBTB10, ZBTB42, ZBTB47, ZDHHC15, ZGPAT, ZMYND8, ZNF362, ZNF423, ZNF428, ZNF500, ZNF516, ZNRD2, ZRANB3

Column: Table5.xlsx-3-gene_symbol
Genes (1724): A1CF, AAAS, AACS, AADAC, AAK1, ABCA5, ABCB1, ABCB10, ABCB6, ABCB7, ABCD3, ABCE1, ABCG2, ABHD13, ABHD18, ABT1, ACAD11, ACADM, ACADSB, ACER3, ACO1, ACO2, ACOT13, ACSL1, ACSL4, ACVR1, ACVRL1, ADAMTS17, ADAP1, ADAT1, ADCY9, ADGRA3, ADIPOR2, ADSS2, ADTRP, AFG3L2, AFM, AFP, AGFG1, AGK, AGMO, AGO1, AGO4, AGPAT2, AGPAT5, AHCTF1, AIFM1, AIMP1, AK2, AKAP1, ALDH18A1, ALDH9A1, ALG1, ALG3, ALG6, ALG8, ALG9, ALMS1, ALPK1, ALS2, AMIGO3, AMMECR1, AMPD2, ANAPC1, ANAPC5, ANAPC7, ANGPTL8, ANKFY1, ANKHD1, ANKLE2, ANKRD13A, ANKRD28, ANKRD40, ANKRD52, ANKRD55, ANKS3, ANLN, AP1AR, AP1G1, AP5B1, AP5M1, APAF1, APC, APCDD1, APEH, APEX2, API5, APOA4, APOB, AQR, AREL1, ARFGEF1, ARFGEF2, ARHGAP19, ARHGAP9, ARHGEF16, ARHGEF38, ARIH2, ARMC3, ARPP19, ARRDC4, ASB13, ASF1B, ASH1L, ASPM, ASXL1, ASXL2, ATAD2, ATAD2B, ATAD5, ATF6, ATG5, ATP13A3, ATP2A2, ATP5F1C, ATP5MC1, ATP7B, ATP8B1, ATPAF1, ATR, ATRN, ATXN1L, AURKA, AURKB, AVL9, AZGP1, B4GALT5, B4GALT6, B4GAT1, BACE1, BARD1, BAZ2A, BCKDK, BCL2L15, BCLAF1, BCS1L, BDP1, BEND3, BHMT2, BICD1, BIN1, BIRC2, BIRC5, BIRC6, BLM, BLTP3A, BMP2, BORA, BRCA1, BRCA2, BRD8, BRI3BP, BRIP1, BRPF3, BRWD1, BTAF1, BTBD7, BTBD8, BTN1A1, BUB1, BUB1B, BUB3, C1QL3, C2CD3, C2CD5, C3, CA10, CABIN1, CABYR, CAMSAP3, CAND1, CAPN15, CAPN7, CARD6, CARNMT1, CASC3, CASK, CASKIN2, CASP10, CASP3, CASP6, CASP7, CBFB, CBL, CBLL1, CBX3, CBX5, CCAR2, CCDC117, CCDC120, CCDC14, CCDC149, CCDC150, CCDC18, CCDC198, CCDC6, CCDC66, CCDC93, CCNA2, CCNB1, CCNB2, CCNB3, CCNC, CCNF, CCNQ, CCSAP, CCSER1, CD164, CD2AP, CD302, CDADC1, CDAN1, CDC16, CDC20, CDC23, CDC25A, CDC25B, CDC25C, CDC27, CDC6, CDC7, CDCA2, CDCA3, CDCA8, CDHR2, CDIPT, CDK1, CDK12, CDK5RAP1, CDK5RAP2, CDK8, CDKL2, CDKL3, CDKN2AIP, CDV3, CEBPG, CEBPZ, CELF1, CENPC, CENPE, CENPF, CENPH, CENPI, CENPN, CENPO, CENPP, CENPQ, CENPT, CENPU, CENPV, CENPW, CEP128, CEP135, CEP152, CEP162, CEP192, CEP44, CEP70, CEP76, CEP85, CFAP206, CFAP263, CGN, CHAF1B, CHAMP1, CHCHD3, CHD1, CHD1L, CHD7, CHD8, CHEK1, CHGA, CHML, CHUK, CIAO1, CIAO2A, CILK1, CIMAP2, CIP2A, CISD1, CISD2, CIT, CKAP2, CKAP2L, CKAP5, CLCA4, CLCC1, CLCN5, CLDN12, CLIC4, CLINT1, CLIP1, CLPTM1, CLPX, CLTC, CLUH, CMTR1, CMTR2, CNNM4, CNOT1, CNOT10, CNOT6, CNOT9, CNTNAP2, CNTRL, CNTROB, COA7, COBL, COG2, COG3, COG6, COPS4, COQ3, COQ6, COQ8A, CORO2A, COTL1, CPAP, CPNE7, CPSF2, CPSF6, CPSF7, CRAT, CREBBP, CREBZF, CRIP3, CROT, CRPPA, CRY1, CRYZL1, CS, CSE1L, CSF2RB, CSNK1G1, CSTF1, CSTF3, CTCF, CTDSP1, CTDSPL2, CTR9, CTSS, CUL1, CUL4A, CUL5, CXADR, CYB5R5, CYCS, CYP51A1, DARS2, DAZAP1, DBF4, DBF4B, DBR1, DCAF12, DCAF15, DCK, DCLRE1B, DCP2, DCTN5, DCUN1D1, DCUN1D2, DCUN1D4, DDHD1, DDIAS, DDX21, DDX39A, DDX3X, DDX46, DDX6, DEK, DENND10, DENND11, DENND4B, DENND4C, DENR, DEPDC1, DEPDC1B, DEPDC5, DEPDC7, DERA, DGAT1, DGCR8, DGKE, DHCR7, DHFR, DHRS7B, DHTKD1, DHX15, DHX16, DHX29, DHX57, DHX9, DIO1, DIPK1B, DIPK2A, DIS3, DKK1, DLAT, DLD, DLGAP5, DMGDH, DMXL1, DMXL2, DNA2, DNAH10, DNAH11, DNAJA3, DNAJB14, DNAJC11, DNAJC13, DNAJC22, DNAJC25, DNAJC3, DNAJC9, DNMBP, DNMT3A, DNPEP, DOK4, DOLK, DOLPP1, DONSON, DOP1A, DOP1B, DOT1L, DPAGT1, DPEP1, DPP8, DPP9, DROSHA, DSC2, DSN1, DTD2, DTL, DUS4L, DUSP3, DUT, DYNC2I2, DYRK1A, DYRK2, E2F3, E2F8, ECI2, ECSIT, ECT2, EDC3, EDEM3, EEA1, EEF2K, EFCAB11, EFCAB14, EFR3A, EGF, EHHADH, EI24, EIF1AX, EIF2AK1, EIF2B5, EIF2D, EIF3B, EIF4G1, EIF5, EIF5A2, ELAC1, ELAC2, ELL2, ELOVL6, ELP1, ELP3, EMC1, EME1, ENGASE, ENTPD6, ENTPD7, EP400, EPB41, EPG5, EPN3, EPOP, EPPK1, EPRS1, ERBIN, ERCC6L, ERGIC2, ERI2, ERLIN1, ERP29, ESCO1, ESCO2, ESPL1, ESRP2, ESRRA, ETF1, ETFA, ETNK1, ETV6, EVI5, EWSR1, EXO1, EXOC6, EXOSC8, EXTL3, EZH2, F2, FAAH, FAM110C, FAM13B, FAM151B, FAM177B, FAM184A, FAM221A, FAM241A, FAM81A, FANCA, FANCD2, FANCF, FANCI, FANCM, FARSB, FASTKD3, FASTKD4, FBH1, FBXO21, FBXO30, FBXO5, FBXO9, FBXW11, FCHO2, FCHSD2, FDFT1, FFAR2, FGD6, FGFR1OP2, FH, FHIP1B, FIP1L1, FKBP5, FLCN, FLVCR1, FMC1, FMN1, FMO5, FNBP1L, FNBP4, FOXK2, FOXM1, FOXP1, FOXRED1, FPGT, FREM2, FUBP1, FUS, FYTTD1, FZD5, G2E3, GAB2, GABPA, GAK, GALNT10, GALNT11, GALNT7, GANAB, GAR1, GAS2, GATA4, GATAD2A, GCAT, GCC2, GCDH, GCLC, GCLM, GCN1, GDPGP1, GEMIN6, GEMIN7, GEN1, GFM1, GGA3, GGH, GGT1, GIGYF2, GINS1, GINS4, GJB4, GLA, GLCE, GLMN, GLYCTK, GLYR1, GMFB, GMPPB, GNL3, GNMT, GNPDA1, GNPNAT1, GOLGA1, GOLIM4, GOLT1A, GORASP2, GOT1, GOT2, GPAT3, GPN3, GPR157, GPR180, GPR19, GPR35, GPR37, GPRASP1, GPSM2, GREB1L, GRSF1, GSTK1, GSTT2B, GTF2A2, GTF2E1, GTF2H1, GTF3C3, GTF3C6, GTSE1, GXYLT1, H2AZ1, HAAO, HACD3, HACL2, HAL, HAMP, HAUS6, HBS1L, HCCS, HCFC1, HDAC1, HDGFL3, HEATR1, HEATR5A, HELLS, HELQ, HELZ, HERC3, HERC6, HIP1R, HIRA, HIRIP3, HJURP, HLTF, HMGB1, HMGB2, HMGCS1, HMGN3, HMMR, HNRNPA1, HNRNPA2B1, HNRNPA3, HNRNPD, HNRNPDL, HNRNPH1, HNRNPH3, HNRNPK, HNRNPM, HNRNPU, HNRNPUL2, HOMER1, HPDL, HPF1, HPS5, HROB, HSD17B12, HSD17B2, HSPA13, HSPA14, HSPA9, HSPD1, HTT, HUWE1, HYAL3, HYCC2, HYLS1, HYOU1, IARS2, IBTK, ICE1, IDE, IFNE, IFNGR1, IFT74, IGF2BP1, IGSF5, IHH, IL10RA, IL33, IL7, ILF3, INPP5B, INPP5F, INTS1, INTS10, INTS13, INTS7, INTU, IPMK, IPO11, IPO7, IPO8, IQCE, IREB2, ISOC1, ISYNA1, ITGB3BP, ITIH2, ITPKA, ITPRIPL1, IYD, KALRN, KANSL3, KAT6A, KAT8, KATNA1, KATNBL1, KBTBD8, KCTD12, KDM1B, KDM3B, KHDRBS1, KHSRP, KIAA0586, KIAA1671, KIAA1958, KIAA2013, KIF11, KIF13A, KIF13B, KIF14, KIF15, KIF18B, KIF20A, KIF20B, KIF21A, KIF22, KIF23, KIF24, KIF27, KIF2A, KIF2C, KIF3B, KIF4A, KIF5B, KIFAP3, KIFBP, KIFC1, KISS1, KLF5, KLHDC10, KLHDC3, KLHL11, KLHL6, KMT2A, KMT2B, KMT2D, KNL1, KNSTRN, KNTC1, KPNA1, KPNA2, KPNA3, KPNA4, KPNB1, KRABD2, KRAS, KRT20, KYAT3, LACTB, LAMC1, LAP3, LARP1, LARP1B, LARP4, LARP4B, LARS2, LATS1, LBR, LCOR, LDLR, LEAP2, LETM1, LGR4, LHFPL2, LIG1, LIMK2, LIN54, LIN9, LINS1, LIPC, LMBRD1, LMBRD2, LMTK2, LMX1A, LNX2, LONP2, LONRF3, LPCAT3, LPIN2, LRATD2, LRCH1, LRCH3, LRP1, LRP6, LRP8, LRPPRC, LRR1, LRRC19, LRRC42, LRRC8B, LSM5, LTA4H, LTN1, LUC7L2, LYPLA1, LYPLAL1, LYRM7, LYSMD2, LZTS3, MAD2L1, MAGI3, MANEA, MANEAL, MAP2K6, MAP3K11, MAP3K2, MAP3K20, MAP3K4, MAP7, MAPK13, MAPKAPK5, MARCHF8, MARS1, MARS2, MARVELD2, MARVELD3, MASTL, MATCAP2, MATR3, MBD6, MBLAC2, MBNL3, MBTPS2, MCCC2, MCM10, MCM3, MCM3AP, MCM4, MCM6, MCMBP, MDC1, MDH1, MDH2, MDN1, ME2, MED1, MED23, MED24, MED28, MELK, MERTK, METTL18, MFAP3, MFN1, MFSD11, MGAT2, MGME1, MGST3, MIA2, MIA3, MIB1, MICAL3, MICU3, MID1, MIEF1, MIER1, MIMS1, MINPP1, MIOS, MIPEP, MIPOL1, MIS18BP1, MISP, MKI67, MLEC, MLXIP, MLYCD, MMS22L, MND1, MOCS3, MOGAT2, MOGAT3, MOGS, MON1A, MORN2, MPC1, MPHOSPH10, MPHOSPH9, MPLKIP, MPV17L, MRM1, MRM3, MRPL1, MRPL15, MRPL37, MRPL39, MRPL44, MRPL50, MRPL53, MRPL9, MRPS10, MRPS15, MRPS31, MRPS35, MRPS5, MRPS9, MRRF, MRS2, MSH2, MSH6, MTA2, MTBP, MTCH2, MTCL1, MTF1, MTFR2, MTHFD1, MTM1, MTMR1, MTOR, MTRES1, MTTP, MTX3, MVD, MVK, MYBL2, MYCBP2, MYO19, MYO6, NAA15, NAA16, NAA25, NAA35, NAA40, NAA50, NADK, NADK2, NADSYN1, NANS, NASP, NCAPD2, NCAPD3, NCAPG, NCAPG2, NCAPH, NCBP1, NCOA1, NCOA6, NCOR1, NDC1, NDC80, NDE1, NDUFA9, NDUFS1, NECAP1, NEK2, NEK4, NEMP1, NETO2, NFRKB, NFX1, NHERF2, NHLRC2, NIFK, NIPA2, NIPBL, NIPSNAP1, NIPSNAP2, NIT1, NKRF, NMD3, NOL11, NOL9, NOLC1, NOP14, NOTCH2, NR0B2, NR1H4, NR2F2, NR6A1, NRAP, NRDC, NSD1, NSD2, NSDHL, NSF, NSL1, NSMAF, NT5DC1, NUCLEOLIN, NUDCD1, NUDT12, NUDT19, NUDT4, NUF2, NUFIP2, NUP107, NUP133, NUP153, NUP155, NUP160, NUP188, NUP205, NUP214, NUP43, NUP50, NUP54, NUP58, NUP85, NUS1, NXT2, OBI1, ODF2, ODR4, OIP5, OMA1, OPA1, OPLAH, ORC1, ORC3, ORC6, OTUD3, OTUD4, OXNAD1, OXSR1, P4HB, PABIR2, PACC1, PAICS, PAK1IP1, PAK2, PALB2, PANK1, PAPOLA, PAQR4, PARL, PARP1, PARP16, PARP2, PARP8, PARPBP, PASK, PAXBP1, PBK, PBRM1, PBX4, PCF11, PCLAF, PCM1, PCMT1, PCNA, PCNT, PCNX3, PCSK7, PCYT2, PDCD11, PDCD6IP, PDE12, PDHA1, PDP2, PDS5A, PDS5B, PDSS1, PDSS2, PDXDC1, PECR, PEX26, PFKFB3, PGAP1, PGD, PHETA1, PHF6, PHKB, PI4KA, PIGG, PIGN, PIGQ, PIGU, PIGW, PIKFYVE, PIR, PKD1L3, PKLR, PKN2, PLA2G12A, PLAA, PLAGL2, PLCB4, PLK1, PLK4, PLRG1, PLXNB1, PMPCA, PNKD, PNN, PNPT1, POC1A, POC1B, POC5, PODNL1, POLD3, POLE, POLE2, POLH, POLQ, POLR1A, POLR1B, POLR1C, POLR2B, POLR2D, POM121C, POMK, POP1, POU2AF1, PPA1, PPARGC1B, PPID, PPIH, PPIL3, PPIP5K2, PPM1G, PPM1K, PPP1CC, PPP1R13B, PPP1R15B, PPP1R3C, PPP2R1B, PPP4R3A, PPP4R3B, PPP6R3, PPRC1, PPT1, PRAP1, PRC1, PRDM10, PRELID3B, PRIM1, PRIM2, PRKAA1, PRKAA2, PRKACB, PRKAG2, PRKAR2A, PRKCA, PRKCI, PRKDC, PRLR, PRMT9, PROB1, PRORP, PROSER1, PRPF39, PRPF4, PRPF8, PRR11, PRR14L, PRR3, PRRC1, PSD3, PSMA1, PSMD1, PSMD13, PSMD14, PSMD5, PSME3, PSME4, PSMG1, PSMG2, PSPC1, PSRC1, PTBP1, PTBP3, PTCD3, PTER, PTGDR2, PTGES3, PTGR3, PTPN2, PTPRG, PTTG1, PUM2, PWWP3B, PYGB, QDPR, QRSL1, QSER1, QTRT2, RAB19, RAB28, RAB33B, RAB3GAP2, RAB43, RAB4A, RAB8B, RABEP1, RABGGTB, RABL3, RACGAP1, RAD18, RAD21, RAD51, RAD54B, RAD54L, RALGPS2, RANBP2, RANBP6, RAPGEF2, RAPGEFL1, RARS2, RASGEF1B, RASL11A, RASSF1, RASSF9, RAVER1, RBL1, RBM12, RBM26, RBM27, RBM3, RBM33, RBM6, RBM7, RBMX, REXO5, RFC3, RFC4, RFT1, RGP1, RHBDD3, RHNO1, RHOT1, RIF1, RINT1, RIOK1, RLF, RMI1, RNF14, RNF169, RNF26, ROPN1, RPA1, RPA2, RPA3, RPAP3, RPL7L1, RPN2, RPRD1B, RRM1, RRM2, RRN3, RRP1B, RTCB, RTKN2, RTN4IP1, RTTN, RUFY2, RUFY3, RUMY1, RWDD4, SAFB, SAFB2, SALL4, SAMM50, SAMTOR, SAP130, SAP30, SAPCD2, SASS6, SATB1, SCAF11, SCAF4, SCAMP2, SCLT1, SCOC, SDAD1, SDF4, SDHA, SDHB, SEC16B, SEC23IP, SEC24B, SECISBP2, SEH1L, SELENOI, SENP1, SENP5, SEPHS2, SEPSECS, SEPTIN9, SERPINA11, SERPINF2, SESN1, SET, SETD1B, SETD2, SETD4, SETX, SF3B3, SFMBT1, SFMBT2, SFPQ, SFXN2, SGO1, SGO2, SGSM3, SH3BGRL2, SH3D19, SH3PXD2B, SH3TC1, SHMT1, SHOC2, SHTN1, SI, SIGMAR1, SIK2, SKA3, SKP2, SLC10A7, SLC12A7, SLC13A3, SLC19A1, SLC19A2, SLC1A4, SLC23A1, SLC25A13, SLC25A21, SLC25A30, SLC25A5, SLC25A51, SLC26A1, SLC27A6, SLC2A2, SLC30A10, SLC30A5, SLC30A9, SLC33A1, SLC35B1, SLC35D1, SLC35G2, SLC38A1, SLC40A1, SLC41A2, SLC44A1, SLC52A3, SLC9D1, SLCO2B1, SLF1, SLF2, SLK, SLTM, SMAD5, SMARCA5, SMARCD1, SMC1A, SMC2, SMC3, SMC4, SMC5, SMC6, SMCHD1, SMG5, SMIM30, SMPD4, SNAI3, SNRK, SNRNP200, SNX10, SNX12, SNX5, SNX7, SOAT2, SOCS4, SOCS6, SP4, SPAG5, SPART, SPATA2L, SPC25, SPDL1, SPECC1L, SPEF2, SPEN, SPG11, SPICE1, SPIRE1, SPIRE2, SPOPL, SPPL2B, SPTLC2, SPTY2D1, SQLE, SRBD1, SREBF2, SRP9, SRPK1, SRPRB, SRRM1, SRRT, SRSF2, SRSF3, SRXN1, SSB, SSR1, ST3GAL5, ST8SIA3, STARD4, STARD7, STAT5A, STAT5B, STAU1, STAU2, STIL, STK36, STK38, STRADB, STRAP, STRBP, STRIP1, STRIP2, STRN, STT3A, STT3B, STXBP6, STYX, SUCLA2, SUCLG1, SUDS3, SUPT20H, SUV39H1, SUZ12, SYDE2, SYMPK, SYNCRIP, SYNE2, SYNJ1, SYNJ2, SYNRG, SYT16, SYTL4, SZT2, TAC3, TACC3, TAF15, TAF1D, TAF4, TAF5, TAOK1, TAOK3, TARBP1, TARDBP, TASOR2, TASP1, TATDN2, TBC1D19, TBC1D2B, TBC1D9, TCAF2, TCERG1, TCHP, TCN1, TCTN3, TDG, TDP2, TDRD7, TEC, TENT2, TENT4A, TEPSIN, TEX2, TFAM, TFAP2B, TFAP4, TGFBRAP1, THAP12, THNSL1, THNSL2, THOC1, THRAP3, TIA1, TICAM1, TICRR, TIGD2, TIMELESS, TIMM8A, TIPRL, TLCD3A, TLK1, TLR1, TM4SF5, TM9SF3, TMED2, TMED5, TMED8, TMEM126B, TMEM138, TMEM150B, TMEM161B, TMEM168, TMEM170A, TMEM170B, TMEM175, TMEM183A, TMEM186, TMEM187, TMEM209, TMEM214, TMEM254, TMEM33, TMEM47, TMEM54, TMEM62, TMEM67, TMPO, TMTC4, TMX1, TMX4, TNPO1, TNPO2, TNPO3, TNRC6B, TOGARAM1, TOMM70, TONSL, TOP2A, TOP3A, TOPBP1, TP53, TP53I11, TPCN1, TPP2, TPR, TPST1, TPX2, TRAF6, TRAIP, TRAK2, TRAM1, TRAPPC11, TRAPPC8, TRAPPC9, TRDMT1, TREH, TRIM2, TRIM25, TRIM33, TRIM37, TRIM71, TRIP13, TRMT44, TRNT1, TROAP, TRPM2, TRPM8, TRRAP, TSC1, TSEN2, TSEN54, TSKU, TSLIG3A, TSPYL1, TTC17, TTC33, TTC38, TTC39B, TTI1, TTK, TTLL4, TTLL6, TUBA1C, TUBA4A, TUBB, TUBGCP3, TXLNA, TXNL1, TYMS, UBA2, UBA5, UBA6, UBAP2, UBE2E3, UBE2O, UBN1, UBN2, UBP1, UBR7, UBXN2A, UBXN2B, UCHL1, UCHL3, UCHL5, UGGT1, UGT1A6, UNG, UQCC1, UQCRC2, USF3, USO1, USP1, USP14, USP15, USP16, USP22, USP25, USP34, USP38, USP4, USP42, USP53, USP7, USPL1, UTP15, UTP18, UTP25, UTP3, UTP4, VAC14, VAMP1, VARS2, VAV1, VDAC2, VEZT, VKORC1L1, VPS13A, VPS13C, VPS13D, VPS26A, VPS33A, VPS52, VPS53, VRK1, VWA8, WAPL, WASHC5, WBP11, WDHD1, WDR3, WDR33, WDR35, WDR36, WDR37, WDR43, WDR62, WDR7, WDR72, WNK4, WWTR1, XPNPEP1, XPO1, XPO4, XPO5, XPO7, XPOT, XRN1, XRN2, XYLB, XYLT2, YES1, YLPM1, YTHDC2, YTHDF2, YTHDF3, YWHAH, ZBTB1, ZBTB24, ZBTB32, ZC2HC1C, ZC3H13, ZC3H18, ZC3H4, ZC3H7A, ZC3H8, ZCCHC14, ZCCHC3, ZCCHC7, ZDHHC23, ZDHHC5, ZFC3H1, ZFHX2, ZFHX4, ZFP91, ZFYVE19, ZGRF1, ZKSCAN7, ZMAT2, ZMPSTE24, ZMYM5, ZMYND11, ZNF10, ZNF106, ZNF146, ZNF148, ZNF169, ZNF175, ZNF189, ZNF207, ZNF23, ZNF276, ZNF322, ZNF367, ZNF398, ZNF451, ZNF507, ZNF512, ZNF512B, ZNF518A, ZNF609, ZNF664, ZNF710, ZNF800, ZWILCH, ZWINT, ZXDC, ZZZ3

Column: Table5.xlsx-4-gene_symbol
Genes (639): A3GALT2, ABCC9, ABHD2, ACE, ACOXL, ACSS1, ACYP2, ADAM22, ADAM28, ADAM9, ADAMTSL2, ADAMTSL4, ADCY10, ADGRB2, ADGRF5, ADM2, ADPRH, AGER, AK4, AKIRIN1, AKT2, AMDHD1, AMER1, AMIGO2, ANK3, ANKRD29, ANO6, ANPEP, APMAP, AQP1, ARG2, ARHGAP29, ARHGAP35, ARHGAP44, ARHGEF12, ARHGEF17, ARHGEF40, ARHGEF9, ARL6IP1, ASAH1, ASPH, ATL3, ATOH8, ATP11A, ATP11B, ATP13A4, ATP6AP1, ATP6AP2, ATP6V0A2, ATP6V0B, AVPI1, B3GNT2, B4GALNT3, BAZ2B, BCOR, BEND7, BICD2, BICDL2, BMP1, BPIFA1, BPIFB2, BPNT2, BTBD9, C5, CA5B, CA8, CACNB2, CALCOCO1, CARNS1, CASZ1, CAT, CATSPERG, CBLN3, CBX6, CCDC141, CCDC186, CCDC68, CCDC8, CCKBR, CCL24, CCL26, CCNDBP1, CCR1, CD44, CDC50A, CDHR1, CDS1, CDS2, CELF2, CELF6, CELSR2, CERT1, CES1, CFB, CGNL1, CHCHD7, CHP2, CIDEA, CLDN18, CLDN9, CLIC2, CLIC5, CMBL, CMKLR1, COBLL1, COL13A1, CPE, CPM, CRACDL, CRACR2B, CRIM1, CRISPLD2, CRYBG3, CSGALNACT2, CST7, CTDSP2, CTDSPL, CTSC, CUX1, CX3CL1, CXCL17, CXCR2, CYBA, CYBB, CYBRD1, CYP1B1, CYP2S1, CYP4V2, CYTIP, DBH, DCAF6, DDR2, DEPTOR, DGKD, DHCR24, DIAPH3, DIPK1A, DIRAS2, DLG1, DLG2, DMD, DMKN, DMPK, DMRTA1, DNAH2, DNAJA4, DOCK5, DPYD, DRAM1, DSTN, DUSP14, DYRK1B, DYSF, E2F2, EDEM1, EFEMP1, EFNA5, ELAPOR2, ELMOD2, ELOVL5, EMB, ENPP2, ENPP4, ENPP5, EPB41L1, EPHB6, EPOR, ETV1, EVC, EXOC3L4, EXOC8, EYA4, EYS, FAM117A, FAM174B, FAT1, FBLN5, FBXO7, FCMR, FER1L6, FES, FIBCD1, FKRP, FLRT2, FLVCR2, FOXN3, FOXP2, FZD8, GAA, GALNT3, GCM1, GGA2, GGCX, GK, GNG2, GNPAT, GNPTAB, GPAM, GPD2, GPM6A, GPR146, GPR156, GPRC5A, GRAMD1A, GRAMD1C, GRAMD2A, GRAMD4, GRIA1, GRID1, GSE1, GSTO1, H1-0, HADH, HMGB3, HMGCLL1, HPCAL1, HRCT1, HSD17B11, HSD17B7, HSPB8, ICAM1, IDH1, IDI1, IDS, IFT27, IFT80, IGF2, IGF2BP3, IGF2R, IL10, IL17REL, IL1R1, IMPA2, INHBB, INPP5A, INSIG2, IRX1, IRX2, ISCA1, ITGA7, ITGA9, ITGB6, ITPKB, ITPRIP, KANK1, KANK4, KAT2B, KAZALD1, KCNC3, KDR, KDSR, KIAA0319L, KIF16B, KLF11, KLF9, KLHDC8B, KLHL2, KREMEN2, KRT81, KRTDAP, L3MBTL4, LACTB2, LAMP3, LANCL3, LATS2, LCN8, LGALS7B, LGI3, LHFPL1, LIPT1, LOXL2, LPCAT1, LPCAT2, LRG1, LRP11, LRP4, LRRC15, LRRC58, LRRK2, LTBP2, MAB21L3, MAB21L4, MAGI2, MAGT1, MAN1A1, MAN2A2, MANBA, MAOA, MAP7D2, MAPK12, MARCHF3, MATN4, MBIP, MCCC1, MCFD2, MEGF6, MEGF9, MET, MFAP3L, MFHAS1, MFSD2A, MICAL2, MICALL2, MID1IP1, MIOX, MMP7, MOB3B, MPC2, MPP2, MPP7, MPPE1, MRC2, MSANTD4, MTFP1, MTMR10, MTMR7, MTUS2, MUC19, MUC20, MVB12B, MYLK3, MYO10, MYO1F, NAB2, NAPSA, NCOA4, NIPA1, NKX2-1, NMRK1, NOTCH4, NOVA1, NPC1, NPC2, NPNT, NPTX2, NR1D2, NSMF, NTPCR, NUDT9, NUPR1, OCLN, OLFML1, OLFML3, OSBPL3, OSGIN2, OSTF1, OTUD1, OXCT1, OXR1, P2RX1, P2RX5, PACSIN2, PAG1, PAIP2B, PAPSS1, PARP15, PCGF5, PCNX2, PDE10A, PDE2A, PDE3B, PDE4A, PDE4D, PDIA2, PDK2, PDK4, PDLIM2, PENK, PFKFB2, PGLYRP1, PGS1, PHACTR1, PHF7, PHKA2, PI4K2B, PIP4K2C, PIP5K1B, PIP5KL1, PITPNM2, PLA2G15, PLA2G7, PLAAT3, PLAGL1, PLCXD1, PLEKHM2, PLK2, PLS1, PMP22, PNPLA2, POGK, POMGNT1, PON3, POPDC1, PPP1R12B, PPP1R26, PPP5C, PRAM1, PREPL, PRICKLE2, PRKCQ, PRRG4, PTGIR, PTGIS, PTPN21, PTPN9, PTPRF, PTPRR, PWWP2B, PXDN, RAB11FIP5, RAB20, RAB27A, RAB39B, RAB3GAP1, RAC3, RALGAPA2, RAP1GAP2, RAPGEF5, RASGRF2, RASL11B, RASSF2, RBMS3, RCBTB1, REEP2, REPIN1, RFNG, RHOBTB1, RHOBTB3, RILPL1, RILPL2, RIMS4, RIN3, RMC1, RNF11, RNF144B, RNF145, RNF157, RNF181, RNF213, ROCK2, ROS1, RPH3AL, RPS6KA3, RUFY4, RUNX1T1, S1PR2, SACK1E, SBK2, SC5D, SCARF2, SCD, SCD5, SCGB1A1, SCN9A, SCNN1B, SCNN1G, SCUBE1, SEC62, SELENOP, SEMA3C, SEMA3D, SEMA3G, SEPTIN4, SERINC1, SERP2, SERPINI1, SFTA2, SFTPB, SFTPC, SFTPD, SH3BP4, SH3RF3, SHC1, SIDT2, SIK1, SLAIN1, SLC12A4, SLC16A11, SLC16A13, SLC16A2, SLC16A7, SLC17A5, SLC1A2, SLC22A15, SLC22A16, SLC22A23, SLC22A31, SLC24A3, SLC25A16, SLC25A4, SLC26A2, SLC2A9, SLC30A4, SLC34A2, SLC35D4, SLC39A10, SLC3A2, SLC43A1, SLC44A2, SLC46A3, SLC4A2, SLC6A3, SLC71A2, SLC9A2, SLCO2A1, SLCO4C1, SMAD9, SMARCA2, SMG1, SMURF2, SNAP25, SNX13, SNX25, SNX30, SNX4, SNX9, SOAT1, SORBS3, SORT1, SOX5, SPNS1, SPOCK1, SPOCK2, SPRED1, SPTBN1, SQOR, SRCIN1, SRGAP1, ST3GAL1, STARD3, STARD3NL, STARD8, STARD9, STAT2, STIM1, STK10, STRA8, STX11, STX19, SULT1A1, SULT2B1, SUN2, SUSD1, SUSD2, SUSD6, SVIL, SWAP70, SYT9, TAGLN2, TAPT1, TBC1D20, TBC1D8, TBX1, TC2N, TCF4, TCIRG1, TDRD1, TEF, TERF1, TFEC, THRB, TIMP3, TLE2, TMC8, TMEM116, TMEM135, TMEM150A, TMEM163, TMEM229A, TMEM229B, TMEM243, TMEM25, TMEM41A, TMEM50B, TMEM59L, TMEM61, TMEM63A, TMEM88, TMEM98, TMOD1, TMOD3, TMPRSS3, TMT1A, TNFAIP8, TNS1, TNS2, TPD52, TRAM1L1, TRHR, TRIM3, TRIM36, TRIM7, TRPA1, TRPM7, TRPV5, TRPV6, TSPAN13, TST, TTC7A, UBAC2, UBAP1, UBE2J1, UCP1, ULK1, UNC13B, UNC93A, USP20, USP24, USP46, USP47, USP54, UTRN, VILL, VMA21, VSIR, WARS1, WBP2, WDR17, WDTC1, WNK3, WWC1, WWC2, WWC3, WWP1, XDH, XK, YPEL1, YPEL3, ZCCHC2, ZDBF2, ZDHHC2, ZDHHC3, ZDHHC9, ZNF385B, ZNF496, ZNF608, ZNF853, ZSWIM8, ZZEF1

Column: Table5.xlsx-5-gene_symbol
Genes (427): ABCC8, ABHD10, ACACB, ACSS2, ACTR3B, ACVR1B, ADAM8, ADGRE5, ADM, ADSS1, AGBL5, AHR, AIF1L, AK5, AK8, ALDOA, ALDOC, ANGPTL4, ANKRD37, ANXA5, APP, ARFGEF3, ARHGAP26, ARHGEF1, ARHGEF10L, ARHGEF28, ARID5B, ARRDC2, ASPHD2, ASZ1, ATF3, ATG13, ATP2B3, ATP2C2, AUH, AXIN2, B4GALNT4, B9D2, BBC3, BBS4, BCL3, BHLHE40, BNIP3, BST1, BTBD2, BTF3, BTG1, BTG2, BTRC, C1QTNF6, CA14, CA6, CAMKV, CARD8, CASKIN1, CBX4, CCDC181, CCDC88B, CCL20, CCN5, CD82, CDK18, CDR2L, CEACAM1, CEP89, CHAC1, CHRNB1, CIITA, CLCN3, CLIC1, CLN8, CLSTN2, CMAS, CNNM2, CPQ, CRB3, CREB3L2, CRY2, CUL7, CYP26A1, CYP27A1, CYSTM1, DBI, DDIT4, DDX11, DEAF1, DEGS2, DHX40, DLK2, DLL1, DMTN, DNAI7, DQX1, DRP2, DSCAML1, DSG2, DUSP16, DUSP6, DUSP8, EEF1A1, EEF1G, EEIG1, EFHC1, EFHC2, EGR1, EHF, EIF4B, EIF4EBP1, EML1, EML2, ENC1, ENKD1, ENO1, ENO2, EPCAM, EPHA2, EPHA6, EPHB3, EPHX1, ERBB2, ERICH2, ERO1A, ERRFI1, ESPN, EVL, FAHD2A, FAM110B, FAM131A, FAM168A, FARS2, FAS, FBXO16, FBXO42, FERMT3, FHL3, FKBP14, FKBP9, FN3K, FOS, FUNDC1, FUZ, GABBR1, GABRA1, GABRB2, GADD45A, GAPDH, GAS6, GATA5, GATD3, GDF15, GOLGB1, GPC4, GPI, GPR153, GSN, GUCA2A, GYS1, H2BC4, H6PD, HCFC1R1, HILPDA, HOMER2, HRC, HS2ST1, HS6ST3, HSD3B7, HSPA1A, HSPA2, IDH2, IFT122, IFT172, IL13RA1, IL4I1, INAVA, INSR, INTS4, IRF2BP2, IRF3, JADE2, JAM3, JPH2, JUND, KARS1, KBTBD11, KCNK6, KCNT1, KCTD11, KLF10, KLF2, KRT7, KRT80, LARP6, LCA5, LDB2, LHFPL4, LPIN1, LPL, LRRC24, LRRC27, LRRC3, LRRC75B, LRRIQ1, LRSAM1, LTBP4, LTF, MACROD1, MAP2K5, MAP3K13, MAP4K1, MAPK8IP1, MAPT, MCOLN3, MED12L, MFSD6L, MGAM2, MICAL1, MIF, MOK, MORC4, MPV17, MRI1, MRPL17, MST1R, MTA3, MTG2, MYC, MYO16, MYORG, N4BP2L1, NAALADL2, NAP1L1, NAV2, NBL1, NDUFV3, NEK6, NELFCD, NEURL3, NFATC2, NFIL3, NIBAN1, NKD1, NKX6-1, NMNAT3, NOP53, NOX1, NPTXR, NR1D1, NR1H2, NR4A1, NT5C, NTSR1, NUBPL, NYX, OLFM1, OLFML2A, OSBPL2, OSER1, P4HTM, PADI2, PAOX, PAPSS2, PCDH17, PCIF1, PDCD1, PDK3, PDLIM4, PDZK1IP1, PER1, PFKL, PFKP, PGAM1, PGM3, PI3, PIGT, PIK3IP1, PIK3R5, PIM2, PINK1, PLA2G3, PLAC9, PLCD3, PLEKHB1, PLIN5, PLSCR1, POFUT2, POLR1D, POU2F3, PPIE, PPP1R35, PPP1R3E, PRELID2, PRIMPOL, PRR36, PRR7, PSTPIP2, RAB24, RACK1, RBAK, RBPJL, RCN1, RELB, REV3L, RFLNA, RGMA, RHOJ, RPF2, RPL10A, RPL13, RPL13A, RPL14, RPL17, RPL18A, RPL26, RPL27A, RPL37A, RPL5, RPL7A, RPL8, RPLP0, RPS13, RPS15, RPS16, RPS17, RPS19, RPS21, RPS27, RPS3, RPS3A, RPS4X, RPS6, RPS7, RPSA, RRAS, RSAD1, RWDD3, SAMD10, SAMD12, SCRN2, SDC2, SDC3, SEC14L5, SEC22B, SERPINE1, SH3KBP1, SHISA8, SIAE, SLC16A3, SLC25A23, SLC25A6, SLC26A9, SLC27A3, SLC29A2, SLC44A3, SLC6A6, SLIT2, SMCO4, SNCB, SNPH, SOD3, SOX9, SPAG4, SPATA17, SRD5A2, SSR4, ST13, STARD13, STX10, STXBP1, SUMO3, SYK, SYNGR3, SYT7, TAMALIN, TBL2, TFDP2, TGIF1, THAP10, THBS1, TIPARP, TJP3, TLE3, TLL2, TM9SF4, TMEM101, TMEM107, TMEM140, TMEM145, TMEM39A, TMEM52, TNFRSF11B, TNXB, TOX, TP53I13, TP73, TRAF3IP2, TRAK1, TRIM54, TSC22D3, TSPYL5, TTC39C, TXNIP, UAP1, UCP2, UNC119, USP11, VAV2, VGF, VOPP1, VWA1, WDR54, WDR90, WFDC3, WIF1, WIPF3, WNT6, XBP1, ZC3HAV1, ZFP36, ZFP36L1, ZFPL1, ZMYM3, ZNF341, ZNF365, ZNF592, ZNF687, ZNF697, ZNRF3

Column: Table5.xlsx-6-gene_symbol
Genes (127): ABCA1, ABLIM3, ADAMTSL5, AFAP1L2, ANKH, ANXA2, ARMC5, ASAP1, ATF7IP2, BARX2, BASP1, BHLHE41, BLNK, BNIPL, CADM4, CAP1, CAPN1, CAPNS1, CAVIN1, CCND2, CD99, CDH13, CHRNA9, CHST15, CLDN4, COL4A1, COL4A2, CORO1B, DIP2A, DKK3, DLX5, DPYSL3, EMP1, EPHA1, FAM110D, FAM43A, FAM89B, FBXL7, FGF18, FHL2, FSTL3, GATA2, GGN, GGTA1, GJB6, GPX1, HAS3, HEY2, HOXA1, HOXA5, HOXA6, HOXA7, HOXB6, HOXB7, HSD11B2, IER5L, IFFO2, IFI30, IGFBP7, IL17RD, IMPDH1, INSYN1, JAG2, KCNAB2, KCTD1, KIRREL1, LTBP1, MALL, MAP1LC3A, MAPK4, MDFI, MFAP2, MMRN2, MSX2, MTCL2, MTMR2, MX2, MYL6, N4BP3, NMNAT2, PALM, PDE4B, PDLIM7, PEA15, PEAR1, PLSCR3, PLXND1, PRNP, PROM2, ROBO1, RTN2, SBNO2, SEM1, SERPINB8, SIGLEC15, SIRPA, SKAP2, SLC66A3, SMAGP, SMIM29, SNAI2, SNCG, SPNS2, SPRED3, SSPN, ST6GALNAC4, ST6GALNAC6, STON2, SYT17, TACSTD2, TBCB, THBD, TIMP2, TLN2, TMEM117, TMEM132A, TOX2, TRIB2, TUBB6, VASH1, VAX2, WLS, WNT5B, WNT7A, ZNF750, ZNRF1, ZYX
